Source: Rummagene, which extracts columns of genes from supplementary tables. Genes are given as human symbols even where the study used another organism, and not in the table's order.

Genes (79): GLIPR2, F2R, RBFOX2, NEFH, EPHX1, CERS6, CALY, CREBL2, NCALD, C1QTNF6, FOXJ1, TMEM43, GFRA3, CPNE2, GRM4, BHLHE41, GPC6, CCNG1, FKBP4, PTPRO, IGFBP3, OPCML, PPP1R1C, A2M, IRS2, PLCD1, FOSL2, RASSF5, CDH18, PDE11A, HTR3A, ONECUT1, GAL, ASS1, BCHE, ANO6, CLEC2L, SCN8A, KCNH5, NKRF, OPRD1, CLRN2, GALNT9, CSTB, SYT7, ZCCHC12, SEMA6A, FADS3, RPH3A, H3-3A, ALDOC, SH3KBP1, COL6A2, STMN4, KCTD12, MYADM, FBXO2, COPRS, DPP10, IGSF21, NETO2, HPCA, KCNK18, SESN2, DOCK8, UBE2S, SH3GLB1, ABCB8, TCOF1, UNC5B, CDHR1, PDLIM1, NPTX2, SYN2, SYTL2, WSB1, NELL1, PDE4B, SMAD9
Column: pnas.1920829117.sd02.xlsx-Sheet1-Unnamed_0

Genes (35): GFRA3, OPRD1, IRS2, CDH18, SESN2, CD9, F2R, GALNT9, HPCA, DHCR24, GAL, FBXO2, MYADM, EPHX1, CSTB, ALDOC, FOS, BCHE, CALCA, PDLIM1, TMEM100, FADS3, HTR3A, PPP1R1C, TMEM43, ANO6, SEMA6A, STMN4, SYN2, IGFBP3, FOSL2, PDE11A, GLIPR2, SIK1, RHO
Column: pnas.1920829117.sd02.xlsx-Sheet1-Unnamed_5

Genes (158): RASSF2, CLRN2, TIMM8B, SUCO, RHOF, MYO16, BGN, URM1, KIT, STUM, ADAMTS9, ALDOC, PIDD1, AFF3, COL1A1, TRPV2, SEMA6A, LPP, PHACTR3, AKAP1, FDPS, SSBP2, ANXA5, NUPR2, OPCML, PSENEN, PSMB9, SMIM9, HSPA13, CALCA, SMARCA2, TRAPPC1, ATP6V1F, INSM2, NDST4, IDI1, CPNE2, INSIG1, ATP8A1, STAC2, COG7, TBC1D22B, NRSN2, RALGAPA1, PPM1F, SLC2A6, GPATCH2L, ST8SIA2, CCDC88C, CLASP1, INIP, SST, SCD, SQLE, ADGRG6, NUDT1, MXRA7, NXT1, MAFB, DHCR7, FAM184B, PON2, PLK2, PAIP2B, PHLDA3, NSDHL, FAT1, TM7SF2, LRRC51, PODN, SMOC1, PRLR, F2R, PID1, ITGA9, CPNE6, BAK1, COA5, ATG10, FAM78B, BMPR1A, NR2F2, ONECUT1, STAT2, ZNF423, RHO, FOXJ1, CXXC5, ASS1, HMGCS1, MMAB, ADGRD1, DESI2, ACAT2, TRAPPC5, JMY, SBSN, FBXO41, COLGALT2, ERF, TAPT1, RCN3, DOCK9, TNNT1, LSS, EIF4EBP2, AHCYL2, SFXN5, SIK1, GPR162, TNFRSF10B, TIPIN, MVD, NELL1, MMP14, POLR2F, ALS2, TXLNB, NPPC, RING1, ENPP4, TMEM97, HTR3A, APIP, PMS2, CTRL, SYNJ1, GTSE1, ZBTB1, SHANK1, ZBTB7C, GPS2, ID3, RARS1, NDUFAF8, UNC5B, COX6B2, CORO1B, FADS2, TRIB1, DYSF, NOXRED1, NXN, EGR1, NHSL2, SPATA9, TRIM41, ALDH3A2, LHFPL1, GNB1L, CCL1, DHCR24, CENPH, SEPTIN8, IGSF21, HACD3, TPPP3, GSG1L
Column: pnas.1920829117.sd01.xlsx-DEG_P_0_01-Gene_symbol

Genes (413): NAP1L2, BRWD3, MDGA1, ADD3, RPS16, AFG3L2, RSPO4, FAM174B, GOPC, WASL, NT5DC2, MBTPS2, EFHD2, SLC2A13, FMN1, SMUG1, NFKBIA, FOXP4, VGLL3, TPBG, PARP6, TWSG1, PDE4B, ITFG2, GALC, THY1, LACTB2, KLHL12, CACHD1, SPHKAP, HNRNPUL2, TEX264, CTSF, NRIP3, ZDHHC21, EME2, STARD5, SRRM1, PDK1, SYT13, GSDME, SPRY4, NUTF2, MIEN1, ZCCHC7, SMG1, KANSL3, TMEM100, GABARAPL1, SF3B6, RASSF5, MAP3K7, RASL11A, RBFOX2, PPCDC, TAB1, IER5L, ETV1, TPM3, KLHL28, ANAPC7, RFK, ZBTB37, USP53, MYRIP, CD151, LAMA4, CMTM3, HPCAL4, ZBTB11, PDE11A, CFAP97, NENF, CLCN3, TMEM186, TMEM134, TECR, FYTTD1, PIEZO1, PES1, FBXO3, CTDSPL, PPP1R1C, PDE4DIP, NPTX2, FASTKD1, ATL3, NUDT4, SYN2, TCEAL8, CHML, SGCD, CHKB, EGLN3, BAG6, MAGEF1, TMEM107, TPPP, INSYN2A, SCN8A, DOCK8, MFGE8, EMID1, CARD11, MICALL2, HCFC2, A2M, ZDHHC2, LYPD6, PIGO, ST8SIA6, PLXND1, ABHD2, WHRN, MYADM, NFIA, EFS, UBAP1, WWC2, IK, NEK8, ARAP2, MAGI1, PEX10, CUX2, TELO2, S1PR2, ADCY8, VBP1, DCX, TRABD2B, FGD3, GPR68, BCL6, ADCY9, MOB4, GLIPR2, SCARB1, DIRAS1, ZCCHC12, NUFIP1, DUSP18, FIBP, TM7SF3, COL6A2, HSF1, PLA2G4B, FAM78B, BTBD19, MCTP2, OSTC, MAN1C1, GRID2IP, RPL10A, CALR, FRZB, SLC25A37, MAU2, PTCHD1, PRMT1, TMEM121B, PLCB1, CDH18, PHF7, UGGT2, SLC68A1, SGF29, UBE2S, TARBP2, TET2, DMAC1, KCNK18, GNG5, PTPRZ1, MCAM, TCAF1, TAF5L, GID8, RPS6KA6, GFRA3, ISLR2, SCAMP3, TERT, SLTM, CLEC2L, BHLHE41, KISS1R, RGS2, SESN2, RAB39B, MYBL1, DMTF1, TSHR, UNK, CERS6, CILK1, PDLIM1, STARD10, DDIAS, NUP54, KCTD20, FKBP4, RUNDC3B, SCMH1, WSB1, U2AF2, SACS, NFE2L1, CALCA, GMPPA, ABT1, FBXO2, PRKAR1A, TNR, PRIMA1, EFNB3, ATP5MG, NUP35, ANKDD1B, TMEM25, POLR3A, GALNT9, JDP2, SSBP2, SLC17A7, PRDX1, HEYL, DMTN, OPRD1, CCDC9, METTL9, NAA30, SMAD9, APH1A, STMN4, SNCG, ARHGAP20, KLHL34, LRATD1, SCAMP5, PTTG1IP, COL1A2, FOS, SYT7, CDK18, HOXC4, WRAP53, KCNH5, ZNF507, FRMD4A, RNF145, PARG, CHCHD4, SH3GLB1, MSMO1, AHI1, TRAPPC11, EPHA10, USP38, MRPL41, DTNA, TSPAN5, DCXR, SLCO5A1, SLC22A17, BCHE, NANS, KCTD12, COPRS, SPCS2, RAP1GAP, PHF23, MOSPD2, KDM1A, LIG4, UTP20, XKR6, KDM4D, NEFH, COQ5, HPCA, FOLR2, BDH1, GRM4, SEL1L, ETNK2, CNTNAP2, GABBR2, EPHX1, EFNB2, CCDC92B, ABCB8, NCAM1, APMAP, CREBL2, ADAM22, SEC11C, RBBP4, SH3KBP1, ARRDC2, DDX28, GAL, NUDT18, GPC6, IFI30, MED10, HSCB, SUDS3, GSE1, N4BP1, BCL7B, UFD1, TCF3, BLOC1S1, SYTL2, DPP10, IGSF8, SLC7A11, CCNG1, ATP2B1, AHR, SSBP4, CDHR1, CD96, HDDC3, HPCAL1, BRIX1, SH2B3, PTPRO, POMP, RASGEF1C, NCALD, PSMD11, PSMB1, ISG20L2, RPH3A, PAIP1, CDC26, FOSL2, CALY, BTG1, TMEM43, TCOF1, SHISA7, AP4B1, JADE3, MVK, LRRC57, SLC6A6, SERPINH1, CD276, BBS4, ABCD3, H3-3A, SIAE, BABAM2, CSNK1G2, PCDH12, CSTB, CISD3, PLCD1, CIAO2B, MPP3, FAU, PTPN3, LYSMD3, SLC25A1, HOXB5, STX8, DHRSX, MAP3K20, CD9, TAF1B, ANO6, NETO2, ZBTB22, IFFO1, ARL6IP6, SHF, UBE2L6, KCNH1, BAG2, PFAS, NDUFV3, SLC35C1, CREBRF, AFMID, FNBP1, FADS3, C1QTNF6, VEZF1, GPC3, ZFPM2, KLHDC8B, LASP1, TMEM263, NCAPH2, NKRF, ZNRF2, PALLD, E2F3, MYBBP1A, GRIA3, ANK1, USP13, NTPCR, RNF157, RPRM, CNTNAP4, LUZP1, SWI5, IGFBP3, IRS2
Column: pnas.1920829117.sd01.xlsx-DEG_0_01_P_0_05-Gene_symbol

Paper: PMC7355016
